Paper: PMC6433899
Gene lists read by software from the paper's tables and supplementary files (Rummagene). Names were converted to human gene symbols, whatever the organism studied; row order is not kept.

Column: supplementary_tables_2_3_bbx124.xlsx-Supp_Tab_3-Supplementary_Table_3_Selected_genes_in_the_breast_cancer_data_sets_per_method
Caption: **Supplementary Tables S2 and S3**  Click here for additional data file
Genes (475): CSRP2, ANKRD45, ESR1, YBX1, SLC7A8, ST8SIA1, CPSF3, PLEKHG1, IFT140, PDCD5, PGR, UBQLN4, WDR41, BORCS7, CMYA5, B3GNT3, SPATA20, PLD1, ZCCHC12, WWTR1, CMBL, BCS1L, MET, NUDT12, STEAP3, KCMF1, TBC1D9, IFI16, PIERCE1, OLR1, TFF1, CCNYL1, PAK1IP1, SHE, IRX5, DEPDC1, GATA6, CA12, RAB3D, TRIM29, RNASE4, GIMAP5, BMX, KCNN4, PDK1, SPTBN4, COL23A1, ATP1A1, EPHA2, BCL2, IGF2BP3, SKP2, SERPINA11, DTX3, CRIM1, ZNF396, SLC7A5, RGS22, RBPMS2, SLC16A6, PLAAT1, PRKD3, LBP, LIMS1, GPRC5B, NUMA1, PPP1R14C, FSIP1, TAF7, SCHIP1, KPNA2, CACNA2D2, ASB13, GIN1, EPHB1, SFT2D2, SLC2A12, FOXA1, NECTIN1, FOXC1, DUSP7, KCTD3, NCK2, ORAI3, RARA, BLCAP, HSPA12B, ATP5MC2, HMGA1, MMP7, PRR15, CFI, CAV2, AFF2, PLCD4, GFRA1, ADCY5, UBE2B, RETREG1, PDE9A, CCNE1, HAAO, XBP1, VIT, MPHOSPH6, GALNT13, GLG1, KIF12, SOX8, CEP57, NXPH3, ANKS6, GAMT, TTLL4, DCLK2, STAC, RP1L1, BUB1, WFS1, DZIP1, NXNL2, AADAT, ZNF695, ABCC8, SIRT3, CNIH2, PERP, RASAL2, CASP10, RGS2, DOCK11, BTD, MOAP1, DNAJC12, KRT16, CDH3, SLC35F2, DNALI1, RERG, LGI4, CCNQ, TMC4, PNOC, THSD4, IGFBP3, CX3CL1, FBXO38, CCDC8, POLR3D, CFAP184, RASAL1, ITM2A, POP1, USP6NL, COMMD2, DBF4, THPO, PLAGL1, GABRP, GPR161, TTC8, GNAI1, TCEAL6, TPSAB1, DACT2, COG7, THUMPD2, SLCO5A1, GNB4, RNF145, CENPA, IFRD1, SLC27A3, ZMYND10, PPP3R1, SCRG1, CDKN2A, ACE2, CFAP61, GPX7, TTK, MYB, ZNF552, G6PD, TCEAL1, NAT1, RHOB, CHST8, DYNC2H1, ACADSB, LBR, PROX1, ABAT, TFF3, CST2, DCPH1, FOXL1, WNK3, ZNF644, C3, HSD17B4, PCP2, FOXM1, CXXC5, EGFR, ERO1A, PTPN14, SCCPDH, COL22A1, ECM1, MLPH, RASL12, EMCN, SLC39A6, MTHFD1L, CHST11, EPS15L1, TES, RTN4RL1, TNIP3, CSNK1A1, TEX10, KLF11, CEP55, CLDN8, CCDC74B, CPNE8, RABEP1, CST3, ABCA8, MMP12, RYR3, CRHR1, LIN7A, TMIE, GPR87, PTGER4, RPS6KA4, B3GNT7, MPZL2, METTL8, GRAMD2A, TINAGL1, CYP39A1, RAB23, GATA3, PAX6, PADI2, LAMP3, SOX11, SRARP, ENPP3, PARD6B, KRT17, NCOA7, COPS4, CBX4, PLOD3, CTTNBP2NL, ACVR1C, KCNJ11, FZD9, ZNF263, TSNAX, TSLP, ROGDI, NT5DC2, ANLN, ADAMTS3, SSH3, C17orf58, BMAL2, IFNGR1, MACIR, PER1, CD247, GAL, VEGFC, MED13L, ANKRD1, SFI1, CLSTN2, RSPH1, ADAM22, C1orf174, MAP2, NEK10, NRSN2, SCUBE2, NXN, LMX1B, IGFBP6, NES, SPEF2, CLDN23, SLC44A4, TLE3, CDK2AP1, FKBP14, SPDEF, CXCL10, CSTF2, WWP1, SUSD3, BCAS1, KCNG1, CDC25A, SLC7A2, MBP, DAB2IP, TCTN1, ARL9, IGSF1, IL2RA, GLS, AFF3, LENG1, PDZK1, SAA4, EXT2, NUDT11, TTC22, MALL, CCDC85A, CEP126, GCNT2, IL11RA, RUNDC1, IGFALS, LYPD1, SIDT2, PROM1, PDE10A, ERBB4, PCID2, TRPV6, TMCC2, NUP93, RMND5B, DSC2, MYG1, PSME4, FMO4, ADGRG2, THSD7A, SMC1B, FYN, MEX3A, LIMD2, NME3, CHRD, CPLX1, BCL11A, TMEM123, MYO5C, LRRC15, SLC22A5, CHODL, ZNF454, PRKX, SUOX, MCF2L2, GREB1, SEZ6L, PDGFA, EVL, MICALL1, CDH24, ANXA9, RUNX3, TBC1D4, SCPEP1, SALL2, ADCY9, AGR3, B3GNT5, CBX7, EZH1, CELSR1, SOX10, EML4, LONRF2, PPP1R16B, PCBD2, TTYH3, DACH1, CCDC102B, EN1, TRIM23, STOX2, PIM1, DPF3, SPSB4, KCNK15, PLEKHG2, CAPN6, KRT7, MELK, CHST7, ACTG2, SERPINB6, CBLB, MAPT, LANCL3, PTPRN2, CRYAB, MAP4K4, HPDL, FBP1, TAF8, LIMK1, PLCXD3, GDF15, SELL, FAM3D, PREX1, A2ML1, NR2E3, TIGD2, MYO10, TCEAL3, SNAPC2, CLCN5, PDZK1IP1, RIPK4, TMEM65, DELE1, GFAP, ARSG, ERGIC1, KLHDC9, TIAM2, WDHD1, NUBPL, AGR2, ZNF526, DIAPH3, RIOK1, NPM2, RHBDL2, SLC19A2, CCDC106, ECRG4, HAS3, CSAD, FAM20A, ZNF442, PLCG2, LAMB3, OXER1, HAPLN3, USP30, KCTD6, INPP4B, CXCL1, MAST4, PRRG1, RGS20, IRAK1, WDR91, ZC3H10, IVD, IGF2BP2, SERPINE2, MPP2, TLE4, POU2F2, LRRC8D, ATP1B2, TMPRSS6, PSAT1, RAB6B, DNAI7, MATN2, TTYH1
